Source: Rummagene, which extracts columns of genes from supplementary tables. Genes are given as human symbols even where the study used another organism, and not in the table's order.

Genes (8): HDAC9, HDAC3, HDAC6, HDAC4, HDAC10, HDAC8, HDAC5, HDAC2
Column: 41467_2022_32232_MOESM6_ESM.xlsx-Fig_1B-Antigen_specific_B_cells_in_total_B_cells; 41467_2022_32232_MOESM6_ESM.xlsx-Fig_1C-Antigen_specific_B_cells_in_naive_B_cells; 41467_2022_32232_MOESM6_ESM.xlsx-Fig_1D-Antigen_specific_B_cells_in_classical_memory_B_cells; 41467_2022_32232_MOESM6_ESM.xlsx-Fig_S2B-Antigen_specific_B_cells_in_UNSWITCHED_memory_B_cells; 41467_2022_32232_MOESM6_ESM.xlsx-Fig_S2C-Isotype_B_cell_susbset_distribution_by_antigen-specificity; and 1 more

Paper: PMC9352689
